Paper: PMC8891937
Source: Rummagene, which extracts columns of genes from supplementary tables. Genes are given as human symbols even where the study used another organism, and not in the table's order.

Column: DataSheet1.docx-0-name
Caption: Click here for additional data file
Genes (5): VEGFA SPP1 BMP2 GAPDH POSTN
